Paper: PMC10164759 (part 4 of 4)
Gene lists read by software from the paper's tables and supplementary files (Rummagene). Names were converted to human gene symbols, whatever the organism studied; row order is not kept.

Column: mmc3.xlsx-Sheet1-gene
Genes (774): H3C2, DYNC1I2, COX20, ATP5F1B, RPA3, ENY2, RPS27L, DNPH1, RALBP1, LGALS3, RPS19, EMP3, CFAP97, CLEC2B, MZT2B, SNRPD3, BANF1, H4C3, MT-ND4, RPL11, RORA, GSTO1, IFI27L2, GNLY, HNRNPM, PMAIP1, PARP1, FAM111A, TUBB, SPCS1, CD96, CAST, UQCRC1, RPS28, TBC1D4, ATP5MG, ANAPC16, SNRPF, ARPC3, MYL6, CDCA8, DLGAP5, HLA-DRB1, CALM2, CXCL13, HLA-DPA1, SNRPE, SUCLG1, TMOD3, NUSAP1, MRPL51, RPL24, ABCF1, UPF2, OST4, NOL7, NDUFS6, AFG3L2, ATP5MK, RPS2, LRRFIP1, MRPL33, CENPW, TNFRSF18, CACYBP, ATP1B3, PCM1, CCNB1, CKAP2, PUM3, DSTN, COXFA4, TBCA, BOLA3, PSMA7, H1-3, C21orf58, H2BC21, MIS18BP1, PHF11, ASPM, ARHGDIB, RNF145, CCL4L2, DUSP16, EIF3I, ARHGAP15, IFI27, RPS15, NHP2, HJURP, RPL35, BIRC5, SMAP2, MED4, C11orf58, MTDH, GUSB, TMEM160, S100A2, DTYMK, RSRC2, NCAPG, SELENOW, MT-CO1, APRT, UQCR10, ANP32B, HSP90AA1, NDUFA6, RPL14, PSMC3, MT-ND3, HMGN1, RNASEH2B, CYTIP, NMT1, RPS27, UBC, NDUFA3, HMGB1, RBM42, PSMA1, PSMB6, NOL8, SLC25A5, KIF5B, ATP5MC3, COX5A, MYADM, DNAJB1, H4C2, PPM1G, CSNK2B, COX6B1, TYMS, NCAPH, CLTA, PBXIP1, THRAP3, NPM1, RPL27A, PPIG, TUBA4A, VRK1, PPA1, FKBP1A, TPM4, EIF5A, PA2G4, SGO2, CEP295, SNRPB2, SNRPG, OPTN, PIM2, H1-4, HNRNPA3, HSPB1, SERPINB1, IDS, NAMPT, SRSF4, SNX9, VDAC1, NDUFAF3, GMFG, THOC7, GNG5, PRF1, TMSB10, MT-ND6, PSMC1, ZC3H15, KRT17, TNFRSF4, SMC2, AHI1, MT-ND1, COPS9, RAD21, RBPJ, YEATS4, TK1, NDUFB4, RPL5, DBF4, TPT1, GIMAP7, ZRANB2, RPL41, MT-ND4L, NDUFA12, ARPC5L, RPL19, EIF3A, RBM8A, LYRM2, MCL1, WDR83OS, DNAJC21, JUN, MRPL57, HEBP2, CENPK, SNW1, HERPUD1, CENPF, CDC5L, NDUFC1, SPC25, ACAP2, BARD1, UQCRB, NICOL1, NDUFB7, RPLP0, CCL4, FBXO5, U2SURP, PLIN2, HSPA1A, CXCR4, PEBP1, COX4I1, RPS5, YBX1, RSRC1, PSME2, H2BC15, RPL6, UBE2C, ZCRB1, CD44, NUCB2, COX5B, KIF11, NKG7, NDUFA13, HSPH1, MT-ND2, PDCD5, RPL15, SMC4, PRP4K, TIMM10, DUSP4, MT1E, SUB1, CCNA2, DEK, ARPC2, RAC1, ATAD2, H2AC20, CCDC34, SSBP1, AP2S1, SSB, JUND, VIM, NME1, FOXP3, RPL32, SEPTIN7, CWF19L2, MYL12A, SNRPD1, RPL31, KPNA2, CDV3, LDHB, EIF3J, PRPF40A, KRT6A, TPI1, PSMD7, YWHAE, RANBP1, RTF1, ATP5PD, EZH2, GAPDH, DNAJC8, ANAPC11, CCL5, BUB3, SNRPD2, ANXA1, MT-CO3, ARID5B, PPP1CA, SEM1, UXT, NDUFB1, NDUFB6, UBXN4, GUK1, EID1, CENPM, C12orf75, DNAJC9, LSM3, SNU13, FAM133B, TALDO1, FOSB, TXN, NDUFA11, RFC1, RTRAF, PHF19, ADGRE5, NUF2, POLR2J, TACC3, H2AC14, MT-ATP8, RPS16, SOD1, RPS23, DCXR, ANP32E, SH2D1A, RPS6, UQCRQ, MT-CYB, ZBTB38, RPL37, COX7B, SOX4, SSRP1, CWC15, PDAP1, ERH, RPL23A, CBX3, MRPL41, HMGB3, SNRPB, KIF2C, NAP1L4, CDKN3, SH3BGRL3, HNRNPD, SUPT16H, DEDD2, TMEM258, KNL1, NCOR2, CENPE, PRKRIP1, TRIR, KRT5, PABPC1, RPL36AL, NSA2, RPS3, LSM2, RPS15A, NDUFB9, PPDPF, PFDN1, CENPC, ID2, TMA7, SNRPC, TMPO, KIF2A, TPM3, ARL4C, PARK7, MZT2A, GZMA, NAA38, CALM3, RPL18, HSPA1B, IFI35, RALY, SMARCA5, IK, MRPL20, PAK2, C19orf53, SRSF11, FOXO1, XRCC5, FXYD3, SERF2, PCNA, STK17B, ZFP36L2, LGALS1, TIMM8B, GADD45A, NDUFA10, MT-ND5, RPL34, DDX46, RPSA, NIFK, ATP5F1D, SF3B5, NSRP1, ATP5ME, POLD3, BUB1B, UQCR11, RPL28, NDC80, REL, PTMA, WASF2, IFI16, SFN, RBMX, ATP5MC2, MYL12B, CKLF, PRDX2, APOBEC3C, SET, DNAJA1, H1-10, SLTM, NDUFS5, VPS29, H2AZ1, KTN1, LSM4, EEF1A1, ATP5PF, CCL3, HP1BP3, PRDM1, UCP2, ZC3HAV1, SRRM1, MRPL52, CARHSP1, LARP7, TCEA1, SRSF3, ATP5MF, CNTRL, PRR11, TIGIT, TANK, DDX39A, MT2A, GZMB, KIF20B, LAIR2, EIF2S2, USP8, RPS25, COX6C, COX8A, PBK, HSP90AB1, IL2RA, TOP2A, NUCKS1, LY6E, SPOCK2, KRT14, ROMO1, CLSPN, AURKB, LBR, PSMB8, ARPC5, NDUFB2, RPLP2, PSMB3, PSMG2, CEP55, BIRC3, GNAI2, HMGN2, MORF4L1, GMNN, CD99, HNRNPK, COMMD6, AURKA, CKS2, RPL13A, ACTG1, CBX1, ANXA5, ESCO2, CCDC167, STAM, MRPS18B, RDX, AP2B1, POLR2L, SLF1, RAD51AP1, NOP58, PHF20L1, HSBP1, NR4A2, FKBP3, MT-ATP6, SLC7A5, RGS1, SON, ZMAT2, CCT6A, ZC3H12D, EIF3K, DENR, GSTP1, STMP1, DBI, PPP1R15A, FAM111B, TTC1, HMGB2, HSP90B1, CKAP2L, EDF1, LAMTOR2, HNRNPR, TNFAIP3, FABP5, PCLAF, OAZ1, ZDHHC12, RAB11FIP1, CD4, KIF22, RPS13, UTP11, SUZ12, CENPX, RPS12, RYBP, GBP1, ILF3, SERBP1, ATP5IF1, TAX1BP1, ABCC5, NDUFB10, PPIB, DNAJC1, GPX4, CHCHD2, CDK1, TMEM106C, NEDD8, C12orf57, CEP350, RPL36, BRD7, ATP5MJ, SH3KBP1, METAP2, NUCLEOLIN, S100A6, SPATS2L, MESD, ATAD5, SMC3, NDUFB11, ERLEC1, YWHAB, RAN, CALM1, HDIP1, TSC22D3, CD3D, LUC7L3, ICOS, TCF25, SRPK1, HSPE1, SYF2, EPSTI1, NDUFA2, ITSN2, IL32, KRT10, DDX18, CKS1B, AHR, SRP14, PCBP1, ABRACL, ZFP36, TPX2, SELENOS, HADHA, PSME3IP1, STMN1, IFNG, MACROH2A1, WDR1, MRPS21, PSMA4, PHPT1, TUBB4B, PSMD14, PRPF6, CEP57, UBTF, RPL21, MIEN1, PDIA3, PKM, USP16, FRG1, UBL5, RPS3A, PFN1, GTSE1, SAT1, RRM2, TGFB1, MTIF3, HSPA5, COX7C, NUP62, SUMO2, HMGXB4, ZFAND5, H2AZ2, MT1X, CD2, FAM107B, SIVA1, DYNLL1, SRSF10, SNRNP27, MKI67, NUDT1, TXNDC17, TXN2, H1-2, MITD1, SELENOK, LAG3, DNMT1, AIMP1, ATN1, TTK, RBX1, DUT, PSME1, RGS10, YPEL5, ARL6IP1, MAF, BLOC1S1, RBM3, RAC2, LTB, SKA2, GADD45GIP1, CD74, COX17, ATP5F1A, YWHAH, KRT16, MIER1, COX6A1, USP1, PRELID1, HMGN3, SF3B2, RPS26, S100A4, PDIA6, RSBN1L, RPL22, UQCRH, GZMH, TUBA1B, PSMB9, PSIP1, TBCB, TFRC, NAP1L1, RPLP1, KIF15, S100A10, XRCC1, MT-CO2, BAG3, SLIRP, RBM17, RRM1, BAZ1B, HSPD1, CYBA, CDC20, SF3B6, CTLA4, TMSB4X, BTG3, HMMR, GRB2, PTTG1, CD8A, PIN1, DECR1, RPL26L1, SLC25A6, SPDL1, BBLN, TPR, ATP5F1E, PFDN4, RWDD1, NDUFA1, H2AC12, RPS18, ATP5PO, SNX6, SGO1, CORO1A, CLIC1, H2BC9, HLA-A, DDX21, ENO1, BATF, ACTB, RPL7, ELOB, NOP10, COTL1, HLA-DRA, SEPTIN6, NACA, TMCO1, SVIP, ALOX5AP, CBX5, POMP, AKAP5, LSM5, PSMD8, ANP32A, HELLS, LITAF, CD3G, LPAR6, H1-5, HINT1, FXYD5, CENPU, DNAJC15, WBP4, GLO1, CREM, HIRIP3, RECQL, LSM7, ATP5PB, CKAP5, RPL8, COX7A2, DCTN3, RPL12, CD52, ARPC4, ZCCHC10, JPT1, EIF5B
